Paper: PMC11839186 (part 1 of 2)
Source: Rummagene, which extracts columns of genes from supplementary tables. Genes are given as human symbols even where the study used another organism, and not in the table's order.

Column: CPR-58-e13756-s005.pdf-0-Genes
Genes (50): CPA4 PCLAF G0S2 TFPI2 DLGAP5 COXFA4L3 HMMR BUB1 GMFG OLAH MKI67 STC1 APOBEC3A SPC25 SERPIND1 HBEGF SHISA2 KRT34 SPC24 RNF182 MYPN ADRB2 FRMD3 CNIH3 IL13RA2 CEP55 GPR39 ANGPTL4 E2F7 PBK CCNE2 RGS4 APOBEC3B AREG HSD17B2 THBD BEX1 SLC14A1 NUF2 LY6K RRM2 ADGRG1 EPGN MEST NPTX1 FAM111B SHCBP1 PNPLA3 SLC16A6 GPAT3

Column: CPR-58-e13756-s005.pdf-1-ANLN
Genes (53): LAMC2 MPP4 ERCC6L NUSAP1 FOSL1 F3 FMN1 KIF20A GLDC FAM24B PRC1 GPRC5A SKA1 CNR1 CDC20 HAS3 IFI30 TM4SF18 NDP NEK2 DEPDC1 PLK4 RFX8 PREX1 ANOS1 LPXN CENPA ADORA2B DPP4 TRIP13 CDKN3 KIF14 ZNF367 FJX1 MARCHF4 SGO2 INSC BUB1B KNL1 ESCO2 EBF3 HJURP AURKA MET ZNF185 CD74 RAD51AP1 TCF21 KIF23 MMP3 FZD8 MYBL1 POLE2

Column: CPR-58-e13756-s005.pdf-2-PAQR5
Genes (53): HPCAL1 CENPH RGS20 TCF19 NRIP3 GPR68 SOST DCBLD2 RACGAP1 ASPM LAMA1 DKK1 GINS4 CDK1 PRR11 SPHK1 INKA2 KIF2C TTK CDCA8 MAD2L1 LY96 PORCN SMOC1 CDC6 BATF ARHGAP18 GTSE1 TOP2A ABI3BP KRT7 NAV2 ASF1B PLXNA2 NDC80 AGTR1 DUSP4 MND1 TMEM132B BCAR3 TMCC3 TK1 ORC6 ARHGDIB PTTG1 LAPTM5 BIRC5 TNFSF18 SPON2 UBE2C CIP2A SLC38A5 SMTN

Column: CPR-58-e13756-s005.pdf-3-CENPI
Genes (52): CIITA AK5 TNC DIAPH3 KIF11 BRCA2 RPS27A CKS1B IL12A PFKP SYT9 CENPN CORO2B MAPKAPK3 POLQ PARPBP BMPER EDN1 CKAP2L NCEH1 KNSTRN CCNB2 GSAP CDCA3 MCTP1 TACC3 IKZF2 PNP NCAPG CENPF SKA3 GRAMD1B DTL CHAC2 SVIP ZWINT GPNMB CCNB1 SMURF2 ETV4 MTFR2 MTHFD2L TYMS SLC20A1 SPAG5 SLC22A4 NDC1 HMGA1 PIMREG CCNA2 CDCA2 ITGA3

Column: CPR-58-e13756-s005.pdf-4-TM4SF1
Genes (52): OIP5 ZWILCH ADGRE5 ARHGAP22 EPOP ATP8A2 DEPDC1B TIAM1 CDC25C SEC14L2 SPRY2 IGF2BP3 BIRC3 ERCC6 PDCD1LG2 VEPH1 NEFH NOX4 STX1A MAP3K7CL CIT TROAP CENPU LYN NRG1 STIL RPL27A DBF4 BRCA1 ARHGAP11A DNMBP FAM53A TMEM171 CITED4 SACK1D HAUS8 GNPNAT1 SS18 KIF20B HOPX SH2B3 VRK1 STEAP3 EFCAB11 NOTCH3 UPP1 TUBA4A GINS2 BRI3 CENPE DDIAS RNASEH2A

Column: CPR-58-e13756-s005.pdf-5-KIFC1
Genes (53): CDCA5 CEP128 FCRLB KCTD12 AFG3L2 WDR76 MCM10 NUMB NSD2 LRRC32 NEDD4 SLC26A4 ABTB3 MCM4 NF2 SMC2 MELK GPANK1 FANCD2 CDH2 AGER TFPI TMEM158 MCM8 EPS8 CLMN NETO2 INA NSG1 MMP16 DAW1 CLEC2B SMYD3 MCFD2 HSPA8 PINK1 RGMB CENPM PALMD FEN1 ZNF726 KCNMA1 LETM2 MASTL IL31RA MLPH PRKCH FIRRM LRR1 ASB5 SPRY4 PBX3 TPX2

Column: CPR-58-e13756-s005.pdf-6-POC1A
Genes (51): C18orf54 TM4SF19 FAM107B UBASH3B FOXM1 MAP2K1 IRX3 PLEK2 ECT2 UTP11 CARD10 BAIAP2 MPZ GGH KIF15 TMED4 MAPK13 RRM1 NOTCH1 TIPE3 WDHD1 TIPARP SYNJ2 ASS1 SPDL1 MEAK7 SLC16A3 TGM2 ESR2 IGFBP3 AQP1 HSD17B10 NCAPG2 KRT15 SEMA7A GSTCD EPHB1 PPP1R3C TEX30 CENPK HERC4 FANCI MAMLD1 EVI2B ANKH NRROS DRD2 SLC37A2 TBCCD1 RAD18 NAV3

Column: CPR-58-e13756-s005.pdf-7-CENPL
Genes (53): PYGB MT1A CPNE7 KIF18A DYNLRB1 SLITRK2 COL13A1 NAV1 CFAP251 SFR1 UAP1 FAM167A ULBP1 AURKB ALDH1A3 LMNB1 AHNAK2 SMC4 CARS2 DHFR SEMA3C GINS1 AMPD3 CPA3 DKK2 STRIP2 MOK MT1E GPSM2 TOX2 TMPO GALNT3 CKS2 CDCA4 TDP1 SLC43A3 MT1G AUNIP DSN1 EFHD2 MMS22L PTPRJ RAB27B CENPW TBC1D8 ADK PTGER4 FABP5 AXL CLSTN2 KNTC1 ATAD2 CADPS

Column: CPR-58-e13756-s005.pdf-8-MATN2
Genes (50): IQGAP3 ACP7 RPL37A KLHL7 SLC22A23 NT5E PIGW CACYBP HHIP POLA2 PRDM8 LRRC2 BHLHE41 PCGF5 CAV2 NMNAT2 PLAUR DNAJC9 C11orf68 CRACR2A SFXN3 LGALS8 MSRA PSMC3IP ASXL2 NUP88 FTSJ1 ABCD3 KRT19 DEFB103A MT1X KPNA2 NUDT19 UACA GRB14 PPFIBP1 CHST1 KIAA1549L TFAP2C FGF5 NCAPH CCDC150 MLKL JRK GSTO1 STMN1 KDR CDH13 NCAPD3 MCM7

Column: CPR-58-e13756-s005.pdf-9-PRIM1
Genes (53): SFRP1 MROH1 GSG1 ANPEP EVI2A ISYNA1 EZH2 DDX39A UBE2T AFAP1L1 IL16 USF2 UCHL5 FIGNL1 CHAF1A AFG2A WDFY2 BTG1 ADGRL4 TPRKB MNX1 APOLD1 PFKFB4 IFI44L CCDC81 SMAGP PDSS1 COL4A1 RBM3 SH3KBP1 C2CD2 H2AZ1 SERPINE2 ATRNL1 AZI2 BUB3 MID1 COX7A2 H2AX CKAP2 GXYLT2 FBXO5 SQOR PCBD2 ULBP3 COX20 IL11 GLRX3 RPS28 ZNF267 CCDC18 MBP EPG5

Column: CPR-58-e13756-s005.pdf-10-PNKD
Genes (52): AKAP19 PCDHB5 CKB SKAP2 FOXF1 IFNGR1 TOB1 MME WNT2 PHC1 CNN2 TSC22D1 TET1 JAK3 TRIB3 ROR1 DSE TRPV4 LXN PIP PRSS23 LZTS1 PI15 ASIC1 CADPS2 SAT1 PAPPA SOX12 FANK1 SLC7A8 ZFP36L2 AMOT ZNF532 LRP1 RHEB NXN ULK2 MSI1 MOCOS ISG15 IGDCC4 GLI3 CCNL1 F11R AASS SH3BP5 C11orf21 RIPOR3 TMEM65 FILIP1L ALPK1 GPT2

Column: CPR-58-e13756-s005.pdf-11-PRTG
Genes (53): ORMDL1 CAPS DENND2B RAB15 SIAE HIVEP2 TCTN1 CYP2U1 STK38L PIK3R1 PGM2L1 TLCD4 USP44 DNMT3A ACTA2 MAGI1 MLF1 SEPTIN11 EPHX1 MITF RBPMS2 CCDC8 AUTS2 FAM171B FOXG1 LOX UST NLGN1 TMTC4 BNC2 DNAJC12 GALNT10 FGFR2 IDH2 STX17 CH25H CTTNBP2 CORO2A SOWAHD CCDC181 ACSS3 HOXC6 KLF6 INHBA KCNJ15 SOBP RBMS1 PXYLP1 PCDHGA1 PHF14 NOL4L TAGLN APOL1

Column: CPR-58-e13756-s005.pdf-12-MOB3B
Genes (53): ATP8B2 RRAGB SH3PXD2A CTSF RASL12 NATD1 GGT7 PRPH2 DTWD1 IL1R2 TBX1 PARP9 SLC7A11 TRPC3 CCDC170 THRA B3GALT2 TLR3 CDKL2 UBE2G1 JDP2 IGF1R HYKK CNTNAP1 GCA CLSTN3 SH3GL3 BHLHE40 GUCY1B1 STEAP4 ZBTB16 ITGA4 FAM110B PIK3IP1 APBA2 RAB2A DTNA PELI1 POU4F1 BCL11A OSMR ALDH6A1 CIMAP1B RFTN1 SESN2 ASCC1 ARHGEF3 LRIG3 ST8SIA1 SLC25A23 ASB9 TNFSF13B HHAT

Column: CPR-58-e13756-s005.pdf-13-FAM117B
Genes (53): TXNIP ASNS IGFBP6 SELENOM DMD ASRGL1 FOXF2 WLS SYNE2 VASH2 FOXO3 MTARC2 TTC17 TMEM108 PABPC4L MDK KLF11 SLC16A12 RAD1 CRELD1 PSAT1 TMEM140 CFB RUNX2 HGF KIF26A CDKN1C EDNRB PTGFRN KCNMB4 MYH10 NIM1K OAS1 RNASE4 CHD3 MACROH2A2 VWA5A TENM3 TANC1 MFGE8 HHIPL2 COL1A1 FNDC3B RARB CASP1 TMEM47 ELOVL4 CSPG5 RBCK1 PLAAT4 THY1 SLIT3 CLCA2

Column: CPR-58-e13756-s005.pdf-14-ABCC5
Genes (50): FABP3 HOXD10 ADAM12 C14orf39 KCTD15 MAN1C1 CABYR LRRK2 H2AC6 GHR PLXND1 MEX3A NFIX JPH1 PTPRG NYNRIN CHSY3 GPC3 ARHGAP42 GPR155 MCC CFH SEPTIN6 RBPMS BMERB1 GAA SNX18 MEX3B TP53INP1 RDH10 ST3GAL1 LGMN STOM LRRC49 MSX2 FSIP1 CDH6 BHMT2 NEO1 TMEM98 NMU CCDC144A EPSTI1 NISCH CD55 LDLR SALL1 BEX4 TNS3 CLTCL1

Column: CPR-58-e13756-s005.pdf-15-GRIA3
Genes (51): ANGPTL2 RUNX1T1 NPR3 NHS NFATC4 LRATD1 CPVL SUSD6 TSC22D3 TDRD6 PRDM6 TGFBR1 MBNL2 FBXO2 SLC13A3 AGPAT4 JHY SLC2A12 LMCD1 SEMA3B BAALC TCEAL7 ANKRD6 TYMP NEDD9 ADARB1 APOD PDGFRB CA13 SELENBP1 RGCC IFIH1 SUSD3 ZFPM2 ENOX1 CPQ ZNF521 FSTL1 RASL11A ADD3 LITAF CPEB1 GBP1 LRRFIP1 EIF4E3 PAM ARHGEF25 MTARC1 FZD5 SPOCK1 REV3L

Column: CPR-58-e13756-s005.pdf-16-VAMP8
Genes (53): SLC30A1 CITED1 PTGS1 CNTN3 RECK HOXB9 H1-10 PDE4DIP SLC7A5 CAND2 JAM2 PDGFRA ROBO1 GK ABCC3 TGFB2 KREMEN1 OLFML1 KLHL24 PDE7B PLXDC2 THBS2 ARRDC4 HES6 ADCY9 N4BP2 CMTM8 TBC1D2B ZCCHC24 MFAP3L ANTXR1 EYA2 CALD1 SPATA18 JADE1 HOXD13 STON1 FADS2 FAM20C ST6GAL1 CHAC1 ZFP36 GALNT15 RAVER2 ITM2C COL5A2 MRGPRF NRN1 ENTPD3 AEBP1 TRIB1 ALCAM DIPK1A

Column: CPR-58-e13756-s005.pdf-17-SUSD2
Genes (53): NAP1L3 AKR1C3 MMD MMP2 IER5L MRO TMT1A TENT5A MSC REEP2 CYP1B1 BBS9 SPAG16 ABCA5 SMO LUM APOC1 RPS6KA2 CRYAB SERPINF1 PTCH1 SDC2 RORB CYBRD1 PRKAR2B THBS3 PMAIP1 DPYSL3 TP53I11 HEG1 RAB30 TLE1 DSP HPSE IL1R1 NDRG4 HOXA5 TIMP4 ADAMTS9 IRF2BP2 OSBPL1A PLTP PLBD1 RASSF4 ECM2 IFI6 KIT TNFAIP8 STAT3 GDF5 DNM1 BST1 SCN4B

Column: CPR-58-e13756-s005.pdf-18-P4HA3
Genes (53): BRINP1 LOXL4 XAF1 PLK2 KCNT2 HLA-C EPDR1 ZCCHC12 CRISPLD2 BMP1 IFITM1 SSBP2 GBP2 LSAMP LRRC8B TBL1XR1 ARID5B TSPAN9 OLFML3 HSPA2 ASAP3 PRKG1 DXO MGARP CDIPT PARD6G HMCN1 FBLN5 SLC22A17 TRO ITGB8 FLRT2 PTK7 CKMT1A ITPR1 PDE5A RGMA PLSCR1 WNT5A HSPB3 E2F5 SPRY1 CCN4 RSAD2 H3-3B IFIT1 OLFML2A CHST15 SLC12A8 RADX DACH1 HS6ST1 RHOU

Column: CPR-58-e13756-s005.pdf-19-DMKN
Genes (53): DACT1 DAB2 APCDD1 ARMH4 DSC2 EMB C1orf198 CACHD1 PHLDB2 CTHRC1 MATCAP2 EFHC2 JUN RBM47 PGF SLC9A9 GASK1B CXADR HDAC5 ABCC6 COCH FMO2 NFIL3 PCDHB2 COL11A1 PTGFR GAL3ST4 LDB2 CHN1 KCNE3 NAP1L2 CMPK2 CYP39A1 ATL1 FAM169A F10 SALL2 TTC28 NFASC MAP2K6 PODNL1 CDC42EP5 MX2 COL1A2 SOCS3 SYNPO2 FAM13C MCOLN3 TMEM119 RNF144A LRCH2 MBTPS1 ENAH

Column: CPR-58-e13756-s005.pdf-20-GCH1
Genes (53): ENPP2 STMN3 STK32B LHX8 ABCA8 ZIC5 REC8 ADGRA2 TNFRSF19 CDH11 BDKRB2 FOXC1 COL21A1 NUPR1 KCNK1 PRDM1 MMP13 HCFC1R1 PLSCR4 RHOBTB1 GNG7 FHL1 HTRA3 NEFL BCL6 RNF175 ENTPD1 HEPH CXCL1 MAFB PPIC NNMT CPXM2 MAF RPL31 PDZRN3 NACAD EPHB6 SCG2 PNRC1 GPC6 HS6ST2 BMP2 CHRNA1 CORIN GLUL EDIL3 QPRT PRRT2 HOXA11 GPC4 SERPINH1 GLDN

Column: CPR-58-e13756-s005.pdf-21-FOSL2
Genes (53): CXCL5 MAP2 LRRN4CL SLAIN1 DCN COL5A1 ABAT COL4A5 PTPRD COL12A1 PALLD SCRG1 S1PR1 TMEM150C DIRAS3 SLC2A10 PBX1 BICC1 MAGEA3 TNFAIP6 DHRS3 TPD52 MPPED2 ANGPT1 CD14 SSPN SVEP1 JUNB KLF5 MFAP4 BMP4 TENM2 HEY1 KLF4 FBXO32 C1QTNF5 ADAMTS3 CLDN23 MX1 ZNF608 DSG2 SAMD5 PCBP3 HAS2 NR4A3 SAMHD1 GREM2 CEBPD PTGIS KLF9 PDGFRL NFKBIZ SEL1L3

Column: CPR-58-e13756-s005.pdf-22-CACNB2
Genes (53): C1RL TPD52L1 EYA1 SULF1 RASD1 VCAM1 DDIT4L FBLN1 ZFAND5 THBS1 OBSL1 ARHGAP26 OMD CEMIP SEPTIN4 CLU LIMCH1 CD200 CXCL6 CD302 GARIN4 MCTP2 SCG5 SCN2A SNED1 COL3A1 MN1 ADH1A FAM20A SERPINA3 GYG2 CCL2 LRRC1 ZNF711 NR4A2 EFEMP1 PLAU PRSS35 RGS2 LAMA2 SLC40A1 ADAM33 PCDH18 SLC25A27 HAPLN1 DEPP1 SNCA NOVA1 SERPING1 DIO2 FIBIN NRCAM KLHL23

Column: CPR-58-e13756-s005.pdf-23-NLGN4X
Genes (46): SELENOP MMP1 SULF2 EREG GAL ARHGAP28 ZIC2 FRY KIF26B CXCL12 CFI FGF7 ADH1B EPB41L3 PIM1 CYTL1 JAKMIP2 FOS SGCD PDGFD AMPH RGS18 RARRES1 SOX4 MASP1 FOSB CPE FNBP1L STAR ID4 SNCAIP C1S C1R MXRA5 RBP1 MKX VCAN GAS1 CA2 CRISPLD1 SLC1A3 ATF3 NR4A1 LIN28B FMO3 BEX2

Column: CPR-58-e13756-s004.pdf-0-Unnamed_0
Genes (52): ACD ABCA7 ABTB2 ABCA9 ACAT2 ABCA4 ACBD4 ABL1 ABCA8 ACLY ABI1 ACAD9 ABCB10 ABHD5 ACBD3 ABCE1 AAR2 ACAD10 ABCA1 LMTK1 ABHD3 ABCA10 ACO2 ABTB1 ABHD4 ABCC2 AAGAB ACIN1 ABCD3 ACAP3 ACO1 ACAA1 AARS2 ABHD10 ACAP1 ABCC10 ACBD5 ACADVL ACE ABHD6 ABCG2 ABHD2 ABCB9 AARS1 ABI3BP ABCC3 ABHD12 ABLIM3 ABCA5 ACER3 ABHD13 AAMDC

Column: CPR-58-e13756-s004.pdf-1-ACO2
Genes (54): ADCK5 ADNP2 ACSL3 AGBL3 ACSL4 ADRA1B AGAP2 ADK ADI1 AEBP2 AGMO ACYP1 ACSS2 ACTN4 ADNP ADCY9 AGL MAPDA AGAP1 ACVRL1 ADIRF ACTR1B ADM5 ADD1 ACTR10 ACTG2 ACVR1 ACTN1 ADAT1 AFTPH ADAP2 AGPAT2 ACTB ADM AFF1 TLE5 ADD3 AGO4 ACOXL AFAP1 ACYP2 ADARB1 ADIPOR1 ACOX2 ACOT4 ACTG1 ADRA1D AGFG2 ADPGK ADIPOR2 AGBL5 ADH5 ACTR2 AGAP3

Column: CPR-58-e13756-s004.pdf-2-AGPAT3
Genes (34): AK4 AKAP9 AGRN AHCTF1 AGPS AHR AKAP5 AKAP8 AKAP12 AIFM3 AGPAT5 AIDA AKAP8L AHNAK AHCY AK2 AKAP10 AKAP13 AKIRIN2 AKAP11 AGPAT4 AKIP1 AHRR AHSA1 AIG1 AK1 AIMP2 AIP AKR1C3 AK5 PALM2AKAP2 AIMP1 AHNAK2 AHCYL1

Column: CPR-58-e13756-s004.pdf-3-AKR1C6P
Genes (49): ALDOC AOC2 AKT1S1 AP1M1 FLACC1 AMPD3 AMMECR1 AP2S1 AP3S1 AP1S3 AP2A1 AMBRA1 AP3B1 ALPK2 AP3M2 ANK2 ALG14 ALS2 AKT2 ALCAM ALDH6A1 ALKBH1 ANP32A ALDH3B1 AOX1 ANP32B AP4M1 ALG2 ALOX5AP ANPEP AMN1 ANO6 ALDH1L2 ANO10 AMD1 ANO7 ALG5 AP1AR AP1S1 ALG9 AMIGO2 AKT1 ANLN ANO3 ALAD ALPK1 ANK1 AP4E1 AMPD2

Column: CPR-58-e13756-s004.pdf-4-AP4S1
Genes (50): ARMC6 AREL1 ARF1 ARL6IP1 ARL9 AQR APPBP2 ARIH1 APCDD1 ARL4C ARID1A ARL13B ARF6 APOLD1 APOL4 APIP AQP10 AQP3 ARID3A ARID3B APBB2 APH1B ARMC7 ARID2 APPL2 APOA5 ARID4B AP4S1 ARCN1 ARID4A ARL8B ARL3 ARAP1 ARL4A ARL15 ARL6IP4 APP ARIH2 APBA3 APOL6 ARID1B APEH ARMC5 ARAP3 ARL5B ARMC8 ARL1 APAF1 ARL10 ARF3

Column: CPR-58-e13756-s004.pdf-5-ARMT1
Genes (46): ASXL1 ARNT ARVCF BMAL2 ASAP2 ASNSD1 ARRDC3 ASB6 ASAP3 ARPP19 ASGR1 ASB13 ARSJ ASPH ASPN ATAD3C ASB1 ARPC3 ATAD2B ASCC3 GET3 ARSB ASF1A ATAD1 ARNT2 ARSG ASF1B ARSK ASTE1 ASH1L ATAD3B ARPC1A ASAP1 ASCC1 ASB5 INTS13 ARPC2 ASTN2 ASCC2 ASH2L ASXL2 ASIC1 ARPC5 ASL ASPSCR1 ASB3

Column: CPR-58-e13756-s004.pdf-6-ATAD5
Genes (40): ATRIP ATF7 ATL1 ATG7 ATXN1 ATPAF2 ATP2A2 ATP5MG ATR ATL3 ATP4B ATG4D ATP8B3 ATOX1 ATL2 ATG10 DMAC2L ATP5IF1 ATP8B4 ATG13 ATP9A ATP8B2 ATG14 ATP5PB ATF6 ATP5MC2 ATF3 ATXN10 ATP8B1 ATP2A3 ATF5 ATOH8 ATF1 ATP5ME ATP10D ATE1 ATP11B ATG5 ATP5F1B ATPAF1

Column: CPR-58-e13756-s004.pdf-7-ATXN10
Genes (42): AURKA BBX BATF B9D2 BCAR1 AVL9 AURKB BCAS4 B9D1 AUP1 BBS7 AXL ATXN10 BAGE3 ATXN7 BANK1 BANF2 AVPI1 BBS9 BAGE ATXN2 AZI2 BANF1 BASP1 BAGE4 BATF3 AVIL BBS2 BBS4 AZIN1 ATXN3 AXIN1 BAG1 BAG4 BAG2 BAGE5 AZIN2 BAK1 BCAR3 BAD BARD1 BCAS3

Column: CPR-58-e13756-s004.pdf-8-BCAT1
Genes (42): BEST1 BOD1L1 BCR BNC1 BIRC3 BET1 BMPR1B BIVM BCLAF1 BNC2 BICC1 BEND6 MEIOSIN BMI1 BLM BLVRA BNIPL BFSP1 BIN1 BCL3 BCL7B BICD1 BICD2 BIN3 BDNF BMP2K BOD1 BLCAP BNIP2 BCL9L BDH2 BLK BCL6 BMF BOK BMP1 BCCIP BMP4 BCL7A BMPR1A BIRC6 BICDL2

Column: CPR-58-e13756-s004.pdf-9-BOP1
Genes (48): BPTF BRF1 C1orf35 BRD4 BUB3 BTN3A3 BRINP3 ABTB3 BTN3A2 BRPF1 BTRC C1orf50 C1QL4 BSN CA14 BPHL BTF3L4 C1QTNF3 BUD13 BTAF1 BTF3 C1D BRD9 BUB1B BUB1 BRD1 CA12 POPDC1 BTBD9 BTD C1QTNF1 C1QTNF7 BRF2 BPI BTBD6 BTBD3 C1RL BRAT1 CA5B BABAM2 BRD8 BTG4 BRMS1L BRCA1 BORCS5 BZW2 BSCL2 BRIP1

Column: CPR-58-e13756-s004.pdf-10-CA5BP1
Genes (39): CADM4 CASP2 CAB39 CAPN3 CANT1 CASS4 CALD1 CALML4 CBLB CABLES1 CAPZA1 CARD18 CASP10 CARM1 CABP4 CASP4 CASP9 CAPN7 CALR3 CABIN1 CASP8 CAV2 DNAI7 CAPZB CALM1 CASKIN2 GOLM2 CAP1 CAPG CAB39L CAPS2 CAST CARD9 CBARP CALR CA9 CANX CBFB CASP5

Column: CPR-58-e13756-s004.pdf-11-CBLB
Genes (47): CBX1 CDK14 CDH11 CELA1 CENPK CEP131 CEP126 CDH2 CDK9 CDK15 CDH13 CDKN3 CELF1 CDKL1 CEP128 CENPP CDK1 CDH17 CEP120 CENPC CDNF CEBPB CDKL4 CENPU CDK17 CENPF CENPO CENPH CC2D1B CENPV CBR1 CEBPZ CDT1 CDIP1 CELSR2 CENPT CBLL1 CCAR2 CEMIP CBX7 CEP112 CBLB CBY1 CCBE1 CDS2 CENPB CDIPT

Column: CPR-58-e13756-s004.pdf-12-CEP152
Genes (53): CES2 CEP19 CFAP70 CIZ1 CEP57 CHUK CINP CFL2 CHST2 CISD1 CFAP69 CFAP99 CKB CIPC CES4A CFAP45 CEP85 CHP1 CHN1 CHSY3 CIRSR CEP350 CERKL CIT CFL1 CHST11 CFDP1 CEP63 CIB1 CERK CHURC1 CHPT1 CEP85L CEP41 CEP152 CHST3 CHSY1 CKLF CKAP4 CFLAR CFAP54 CEP250 CFAP61 CFAP20 CEP192 CETP CHPF2 CKAP2L CERS5 CHMP7 CHRAC1 CEP95 CIART

Column: CPR-58-e13756-s004.pdf-13-CKS1B
Genes (52): CLCN6 CLTCL1 CNOT10 CNPPD1 CNDP2 CLDN20 CMTM7 CLSTN3 CLUL1 CLDN1 CLNK CNKSR3 CLDN14 CNGB1 CLIP3 CLCF1 CLPTM1 CLINT1 CMTM3 CMC2 CNOT9 CLUH CMBL CNN3 CLPB CMTM4 CKS2 CLMP CMTM6 CLOCK CMSS1 CLN6 CLASRP CLTA CLN3 CNNM3 CLSTN1 CLIC4 CLCC1 CNOT6L CLDN7 CLCN2 CLIP4 CLPP CLIP1 IFT38 CNOT4 CNOT1 CLTC CLDN11 CLCNKB CNOT2

Column: CPR-58-e13756-s004.pdf-14-CNPY3
Genes (51): COL18A1 COPZ2 CPD COL16A1 COA7 COL17A1 CNTRL COA1 COPZ1 COQ9 COQ10A COL12A1 CORIN CPEB2 COPS7B CNRIP1 COQ8B COL28A1 CPA4 CNST CPA5 COX18 COQ4 COL5A2 COG7 COG4 COQ10B COL13A1 COTL1 COA6 COG3 CPA2 COX10 CNTD1 COA5 COG1 COQ2 COL6A3 COL1A1 COQ6 COX5A COX15 COG8 CP CORO1B COL27A1 COA3 COQ3 COPS8 COL21A1 COQ7

Column: CPR-58-e13756-s004.pdf-15-CPEB3
Genes (49): DCAF6 DARS2 CPT1C CWC15 DCAF5 CPSF2 DCAF13 DAAM1 DAZAP2 DCAF7 DARS1 CPEB4 DAPK3 DCAF11 DCAF4 DAB2 CUX1 DBF4B CPSF1 CPNE4 CPSF6 DCAF17 DCBLD1 DCAF15 CPT1A CWC22 CXCL3 DAD1 CPNE3 CPQ DBT DAG1 CPS1 DCAF8 CXCL1 DCAF12 DAPK2 INTS11 CXCL8 DCBLD2 D2HGDH CPNE1 CPED1 CPNE7 DAGLB CYB5B CXCL9 CYTH3 CWC27

Column: CPR-58-e13756-s004.pdf-16-DCBLD2
Genes (60): DDIAS DEAF1 DHX29 DCDC1 DGKB DDIT4 DHDDS DHX9 DCP1A DDA1 DCTN2 DDI2 DGKD DCHS1 DHH DIABLO DERA DHX8 DCN DHCR24 DHRS1 DCK DGKI DEK DHX35 DHTKD1 DDB2 DGCR8 DEPDC5 DHX33 DCTN1 DHPS DHFR DESI2 DHX57 DGUOK DICER1 DIAPH1 DCLK2 DDRGK1 DHX58 DCPS DCTN6 DDHD1 DGKZ DCTN4 DGKE DCP1B DDR2 DHX30 DGCR6L DHX15 DEPDC4 DHRS13 DEXI DIAPH2 DHX34 DCDC2B DDN DDOST

Column: CPR-58-e13756-s004.pdf-17-DICER1
Genes (44): DLAT DLC1 DLGAP4 DNM2 DKK2 DLG3 DLST DNA2 DMXL1 DMC1 DNAJB12 DIMT1 DNAJA2 DLG1 DISP2 DIP2C DLG2 DNAH1 DMWD DLGAP5 DLGAP1 DNAH5 DNAJB1 DNAH6 DNAI1 DIDO1 DLD SLC49A4 DNAJB11 DIS3L2 DNAJA1 DKK3 DNAH2 DISP1 DNM1 DNAH7 DLX2 DNM1L DIP2B DMPK DNAAF2 DIP2A DLG4 DMXL2

Column: CPR-58-e13756-s004.pdf-18-DNM3
Genes (47): ECT2 DRG1 EFNA5 ECH1 VPS26C EEFSEC EDNRA EFHC1 EBPL EDC3 DPH7 DSE DPP9 DPM3 DRC3 EED DPH3 EBLN2 ECD EEF1G EFL1 DPP7 EEF1E1 DPH6 EDC4 EDIL3 DPH1 DPH5 E2F7 DZIP3 EEF2K DPP8 ECSIT EBF1 DNM3 DPM2 EDEM3 DPF3 DSN1 ECE1 EEF1A1 ECT2L EDEM2 DOK6 EFHD2 ECSCR E2F1

Column: CPR-58-e13756-s004.pdf-19-EFNA5
Genes (49): ELF5 EIF5B EML1 ELP5 EIF2AK2 EIF4A2 EIF3A EIF3L EIF5A2 EID1 EMC3 EIF1B ELL ENKUR EIF2S2 EIF4E2 EHD1 EIF2B3 EGFR EIF2B2 EIF3E ENKD1 EHF ENG ENOX1 EGR2 EIF1AD EIF4E EGLN1 EIF6 EIF2D ENO3 EIF2B5 ENO2 ENOSF1 EMP3 EHD2 EFNA5 EIF4B EIF4G1 EHMT1 EIF3H EIF4G2 ELP2 EIF2S1 EHD4 ELK4 EIF3I EIF5

Column: CPR-58-e13756-s004.pdf-20-ENOX1
Genes (45): ERGIC1 ERCC6 ERI3 EPS8 EPN2 ENOX1 EPB41 ENTPD6 EPHB2 EPHA3 ERAP1 ERAL1 ERFE ESRRA EPYC ERCC4 ESYT2 ENPP3 EPAS1 SELENOI ERCC5 ENTPD7 EPG5 ESR1 ERBB4 EPOR ERCC2 ESR2 ERCC1 EPHA2 ENSA ERP29 EPHA5 ERP44 ETF1 ERI2 EPS15 ESD EPO ERN1 ERC1 EP300 ERO1A EPC1 ENPP1

Column: CPR-58-e13756-s004.pdf-21-ETNK1
Genes (51): EXOC2 FASTK FAH EXOSC6 ETV1 ETV5 F3 EYA3 EVC2 FBL FADS3 F2R F5 EVI2A EZH2 ETV7 EXOC3 FAS FASN FAT4 EVA1A EVA1C EXOC6 EXTL1 EXT1 EXOSC4 EXD2 EXTL3 EXOC7 EXOSC3 FAHD1 EVC F12 FAU EVL EXOC8 EXOSC8 EZH1 ETV2 EXOSC10 EXOC1 EYA4 EXOSC7 FASLG FBLN1 F2RL1 ETS2 EXOSC2 EVI2B FAF1 FAF2

Column: CPR-58-e13756-s004.pdf-22-FBLN1
Genes (37): FBXL14 FOCAD FBN2 FNTB FHOD3 FBXL22 FHOD1 FN1 FBLN1 FGF1 FBXL12 FNIP2 FJX1 FGFR2 FBN1 FILIP1 FHL3 FBXL4 FKBP10 FH FBXL15 FBXL18 FNBP4 FNBP1L FBLN5 FBXL3 FBXL8 FGGY FBXL7 FNIP1 FNDC7 FGFBP3 FNBP1 FICD FNTA FBXL17 FGF5

Column: CPR-58-e13756-s004.pdf-23-FOLR2
Genes (39): FZD6 FSTL1 FCSK FOXK2 FZD4 FRS3 FYCO1 FOXM1 FSBP FYN FUT8 FRYL FZD7 FYTTD1 FOSL1 FXR1 FOXN3 FURIN FRMD6 FOXL2 FTO FOXJ1 FOXP1 FOXA3 FSTL3 FRMD5 FOXO3 FYB1 G2E3 FZD2 FRS2 FOSB FUT6 FOXJ3 FTH1 FOXD1 FUZ FPGS FOXN2

Column: CPR-58-e13756-s004.pdf-24-G3BP2
Genes (47): GFM2 GART GCLM GAB2 GDF5 G3BP2 GDPD4 GFM1 G6PD GALNT16 GCH1 GCOM1 GGN GAS2L3 GGH GAA GATC GALNT4 GCFC2 GCK GARNL3 GGA2 GALNT10 GFPT1 GAREM1 GDE1 GALM GGPS1 GALNT2 GFOD2 GALK2 GEN1 GGCT GAPVD1 GAS6 GBF1 GAB3 GALNT15 GALNT6 GBP3 GGCX GBE1 GAS1 G6PC1 GDI2 GDF9 GCKR
